Paper: PMC11896067
Gene lists read by software from the paper's tables and supplementary files (Rummagene). Names were converted to human gene symbols, whatever the organism studied; row order is not kept.

Column: pone.0319153.s006.xlsx-DMV1639_3_h_down-reg_miRNA-Gene_Symbol; pone.0319153.s006.xlsx-Mass41_3_h_down-reg_miRNA-Gene_Symbol
Genes (49): AP3D1 BCL2L1 BDNF BTAF1 CAPRIN1 CREM CTBP2 DDX3X E2F5 EIF2AK3 EIF4E GDNF GLCCI1 GNPDA2 HELZ2 IP6K2 JADE2 JOSD1 KTN1 MCTP1 MMD MON2 MSANTD2 NCOA7 NSD2 PDIK1L PLPPR4 PPP4R3A PPP4R3B PREX1 PTPRG RBM33 SAMD8 SEC61B SLC35H1 SLC4A10 SMIM10L1 SNAI2 SNX2 SNX4 SNX5 TMCC1 TPPP USP33 UTRN VGLL4 YWHAB ZMYND8 ZNF236

Column: pone.0319153.s006.xlsx-DMV1639_3_h_up-reg_miRNA-Gene_Symbol
Genes (62): ABHD17B ADAM23 ADAMTS9 AFF2 APAF1 APCDD1L ATOSA ATXN1 AUTS2 CADM2 CBFB CDKN1B CLCA1 CLCN5 CLVS2 CREB5 DIPK1C EIF5A FAM168B FAM217B FEM1C FRY FYCO1 GABRA1 GAREM1 GNA12 HECTD2 IL10RB ITSN2 KCNS1 KLF5 KLF7 KPNA5 MFAP3L MYLIP NALF1 NFATC3 NFE2L2 PCLO PIK3R1 PITPNM2 PPP6R2 PRDM1 RABGAP1 RALGAPA1 RFX7 RIC1 RIMS3 SERTAD2 SESN3 SGK3 SNAPC5 TBC1D19 TCF12 TESK2 TLCD4 TNRC6B TTBK2 UTRN VSX1 WFIKKN2 ZFYVE9

Column: pone.0319153.s006.xlsx-DMV1639_18_h_down-reg_miRNA-Gene_Symbol
Genes (289): ACBD5 ADAMTS3 ADAMTS5 ADGRL3 AKT3 ALS2CL AP1S2 AP3D1 ARIH1 ARL8B ARPC1B ATP13A3 BCL2L1 BDNF BICD2 BICRAL BLOC1S4 BMP10 BTAF1 BTRC CAPN7 CAPRIN1 CASD1 CBLN2 CC2D1B CCNE1 CCSER1 CDH8 CDK17 CDK6 CHCHD3 CHD2 CHD9 CHSY3 CNOT6 CNTN6 COBL COL5A1 CPSF6 CREM CTBP2 DAGLA DCLK1 DDX3X DGKQ DLG1 DLL1 DNAJC13 DNAJC5 DOCK11 E2F5 EIF2AK3 EIF4E ELOC EMC2 EOLA2 EPAS1 ERLIN2 ETNK1 FAM78A FANCC FBXW7 FEZ2 FGF7 FOXK1 FOXP3 FRS2 FUBP3 FYN GABRB3 GALNT7 GDNF GLCCI1 GLI3 GNPDA2 GPR63 GRIA1 HCFC2 HCN1 HDLBP HELZ2 HLF HYCC2 INPP5A IP6K2 IPO7 IRS4 ITCH ITSN1 JADE2 JOSD1 KANK1 KBTBD2 KCNJ9 KCNK5 KCNK9 KDM4C KDM7A KIAA0930 KIF13A KIF1C KIF21A KIF21B KL KLF12 KRAS KTN1 LARP1 LARP6 LGALSL LGI2 LPP LRRC3B LRRC8D LRRTM1 LSM11 LURAP1L LYN LYPLA2 MAP7D2 MAPK1 MCF2 MCTP1 MEF2A MFAP3L MFN2 MMD MOB4 MON2 MSANTD2 MSL2 MSN MTMR3 MYT1L NAA15 NBEAL1 NCOA7 NDNF NDUFS6 NEMP1 NEXMIF NF1 NHLRC3 NOS1 NSD2 NSMF NUDT21 NUFIP2 PABPC1 PAK3 PANK3 PAPPA PBX1 PBX3 PDIK1L PDLIM5 PHC3 PIGP PLPP3 PLPPR4 PLXDC2 POU2F1 PPARD PPP1R15B PPP4R3A PPP4R3B PREX1 PRRC2C PTPN11 PTPN14 PTPN3 PTPRD PTPRG PTPRR PWWP2B RAB11A RAB21 RAB22A RAD51B RALB RALGPS2 RASAL2 RASSF8 RB1CC1 RBM33 RBMS3 RECK RER1 RFX3 RICTOR RNF10 RNF34 RNF43 RUNX2 SACK1A SAMD8 SANBR SCAF11 SCN8A SDC2 SEC14L5 SEC61B SEL1L SEMA6D SH3GLB1 SHANK2 SKI SLC12A2 SLC12A7 SLC1A1 SLC25A37 SLC35H1 SLC38A2 SLC4A10 SLC4A7 SLC8A3 SLIT2 SMAD7 SMIM10L1 SMURF2 SNAI2 SNAP23 SNCA SNX16 SNX2 SNX4 SNX5 SOS2 SPRTN SPRY4 SRSF7 STK38L STRADB STXBP3 SUMO2 SYCP2 SYK SYNRG TAB3 TBC1D4 TBL1XR1 TBPL1 TCF12 TENT2 TFAP2B TGFBR3 THEMIS TLK1 TMCC1 TMEM120B TMEM98 TNPO1 TNRC6B TPPP TRMT9B TSPAN5 TTC39A TTC4 TTLL7 TTPAL TUT7 UBASH3B UBE2D3 UBE4B UBR3 UBXN4 UBXN7 UMAD1 USP15 USP24 USP3 USP33 UTRN VGLL4 WEE1 WIPI2 XKR4 XKR6 YWHAB ZCCHC2 ZEB1 ZFP36L1 ZHX2 ZMYND8 ZNF207 ZNF236 ZNF395 ZNF608 ZNRF2

Column: pone.0319153.s006.xlsx-DMV1639_18_h_up-reg_miRNA-Gene_Symbol
Genes (176): ABL2 ABR ACTA2 ACTB ADAMTS3 AKAP6 ALG12 ALPK2 AMER1 ANKRD44 APC ARF4 ARHGEF10 ARIH1 ASAP1 ATP6V1H ATXN1 ATXN7 BNC1 BTAF1 BTG4 CAB39 CAMSAP3 CAPRIN1 CASP2 CAST CCDC6 CCNJ CIITA CNEP1R1 CREBRF CRKL DAW1 DCUN1D3 DENND3 DENND5A DEPDC1B DIP2A DLC1 DLL1 DMD DNAJC25 DNAJC3 DOCK4 DPY19L3 DR1 E2F5 ELF1 ELOC EPHA5 ERC1 ERG ERRFI1 EXTL2 FAF1 FAM168B FAM76A FAN1 FAT3 FMN1 FMR1 FNBP1L FOXN2 FOXP3 GABRA3 GIT2 GLCCI1 GLIS3 GLS GOSR2 GPM6A GPR146 GRHL2 GUK1 H3-3B HEG1 HIPK3 HJURP HMBOX1 HMG20A HNRNPA2B1 HOOK3 IL17REL IQSEC1 KANK1 KCNQ3 KLF12 LHFPL6 LIPA LRP1B MAP2 MAP2K4 MAP3K20 MBNL1 MBNL3 MCTP1 MED1 MFSD11 MINDY3 MMD MSANTD2 MSN MTCL2 MYT1L NAV3 NEDD9 NETO1 NPAS3 NPR3 NR5A2 NXNL2 OSBPL11 PAPPA PAWR PDCD4 PDE4D PHF21B PLCL1 PLEKHF2 PPM1E PPM1L PPP4R3A PTER PTPN13 PTPN21 PTPN3 PTPRG QKI RALGPS1 RAP1B RBP2 RECK RGL1 RIC1 RNF180 RTF1 SATB2 SCN5A SEMA6A SESN1 SLC30A4 SLC6A1 SLIT2 SLITRK1 SOBP SOX5 SPAG9 SPATA22 SRP68 STAG2 STX2 SYT1 TGIF1 THRB TJP2 TLN2 TLR5 TMTC4 TNRC6B TSC1 TSHZ3 UBE2D2 UBP1 USP22 USP25 USP38 VASH2 VAT1L VGLL3 WAC XPO6 ZBTB5 ZEB1 ZMYND8 ZNF236 ZNF704

Column: pone.0319153.s006.xlsx-Mass41_3_h_up-reg_miRNA-Gene_Symbol
Genes (112): ABHD17B ABHD17C ACSL4 ACTA2 ACTB ADAM23 ADD3 AFF2 ANGPT2 AP2B1 APCDD1L ATOSA ATP6V1H ATXN2 AUTS2 BPGM BTAF1 CABP1 CADM2 CAMSAP3 CAPRIN1 CBFB CLCA1 CLCN5 COL11A1 CORO2B CREB5 CRTC1 CRYL1 DDT DIP2A DIPK1C ELF1 ELMO1 EPB41L5 ERN1 FAM168B FAM217B FAM89A FAN1 FEM1C FLI1 FLNB FOXP3 FYCO1 GABARAPL1 GAPVD1 GAREM1 GFI1 GLCCI1 GNA12 GUK1 H3-3B IL10RB ITSN2 KANK1 KCNQ3 KCNS1 KIF21A KLF5 KPNA5 MAGI2 MCTP1 MDFIC MFAP3L MRTFB MTUS1 MYO5A NALF1 NEDD9 NFATC3 NFE2L2 NUAK1 PCLO PDCD4 PIK3R1 PLA2G4A PPP1R9A PPP3CA PREX2 PTPRG RAB11FIP4 RABGAP1 RASA1 REV3L RIC1 SEC24D SERTAD2 SGK3 SNX8 SRGAP1 SRGAP2 STAG2 TBC1D19 TESK2 TGIF1 THRB TIAM1 TLCD4 TLL1 TLR5 TNRC6B USP31 UTRN VPS26A VSX1 WAC WFIKKN2 XPO6 ZFYVE9 ZMYND8 ZNF236

Column: pone.0319153.s006.xlsx-Mass41_18_h_down-reg_miRNA-Gene_Symbol
Genes (184): ADAMTS5 ADGRL3 AP1S2 ARIH1 ARL8B ARRDC3 ATF2 ATP13A3 BCL2L1 BICD2 BICRAL BLOC1S4 BMP10 BTBD7 CADPS CASD1 CBLN2 CCNY CCSER1 CDH8 CHAF1A CHIC1 CHSY3 CNOT6 CNTN6 COBL COL5A1 CPSF6 CTBP2 DCUN1D3 DDX3X DLG1 DNAJC13 ELFN2 EOLA2 EPAS1 FANCC FOXP3 FRS2 FUBP3 FYN GABRA1 GABRB3 GALNT7 GDNF GLI3 GNPDA2 GRIA1 GSG1 GUCY1A2 HCFC2 HCN1 HDLBP HELZ2 HPS3 HYCC2 INPP4A INPP5A ITCH ITK ITSN1 JADE2 KBTBD2 KCNJ9 KCNK5 KCNK9 KDM1B KDM4C KDM7A KIF13A KIF1C KLF12 KRAS LARP6 LCOR LGALSL LPP LRRC3B LRRC8A LRRC8D LSM11 LYSMD4 LZTFL1 MAP7D2 MAPK1 MBTD1 MCF2 MFAP3L MSL2 MSN NDNF NELL2 NEXMIF NHLRC3 NTMT2 NUDT21 PABPC1 PANK3 PAPPA PBX3 PDLIM5 PHC3 PIGP PLPPR4 PPARD PPP1R15B PPP4R3A PPP4R3B PREX1 PTPN11 PTPRD QRICH1 QSER1 RAB11A RAB21 RAB22A RALB RALGPS2 RB1CC1 RBMS3 RER1 RFX3 RFX7 RHOBTB3 RICTOR RREB1 SACK1A SACK1D SANBR SDC2 SEC61B SEL1L SETBP1 SH3GLB1 SHANK2 SLC1A1 SLC35H1 SLC38A2 SLC4A4 SLC4A7 SLC8A3 SLITRK5 SMURF2 SNAP23 SNCA SNX3 SRSF7 STK38L SUMO2 SYCP2 SYK TAB3 TANK TBC1D4 TCF12 TDG TENT2 TFAP2B TGFBR3 TMEM98 TRAF3 TSPAN5 TTC4 TTLL7 TTPAL UBE2D3 UBE2V2 UBXN4 UMAD1 USP24 UTRN WWP1 XKR4 XKR6 ZBTB10 ZEB1 ZFP36L1 ZFX ZHX2 ZNF207 ZNF395 ZNF608 ZNF652 ZNRF2

Column: pone.0319153.s006.xlsx-Mass41_18_h_up-reg_miRNA-Gene_Symbol
Genes (202): ABL2 ABR ACADSB ACTA2 ACTB ADAMTS3 ADRA1B AKAP6 ALG12 ALPK2 AMER1 ANKRD44 APC ARF4 ARIH1 ASAP1 ATP11B ATP1B1 ATP6V1H ATXN1 ATXN7 BCAT1 BNC1 BTAF1 BTG4 CAB39 CAMSAP3 CAPRIN1 CASP2 CAST CCDC6 CCNJ CIITA CLCN4 CNEP1R1 COL19A1 COL8A2 CREBRF CRKL CTDSPL2 DAW1 DCUN1D3 DENND3 DENND5A DEPDC1B DIP2A DKK2 DLC1 DLL1 DNAJC25 DNAJC3 DOCK4 DPY19L3 DR1 DST E2F5 ELF1 ELOC EPG5 EPHA5 ERC1 ERG ERRFI1 EXTL2 FAF1 FAM168B FAM76A FAN1 FAT3 FIGN FLRT2 FMN1 FMR1 FNBP1L FOXN2 FOXP3 GABRA3 GIT2 GLCCI1 GLIS3 GLS GOLM2 GOSR2 GPM6A GPR146 GRHL2 GUK1 H3-3B HEG1 HIPK3 HJURP HMBOX1 HMG20A HNRNPA2B1 HOOK3 HPS3 IL17REL ING2 IQSEC1 KANK1 KCNQ3 KLF12 LAPTM4B LHFPL6 LIN7C LIPA LRP1B MAP2 MAP2K4 MAP3K20 MAP4K3 MBNL1 MBNL3 MCTP1 MED1 MFSD11 MINDY3 MMD MSANTD2 MSN MTCL2 MYT1L NALF1 NAV3 NEDD9 NETO1 NPAS3 NPR3 NR5A2 NXNL2 OSBPL11 PAPPA PAWR PDCD4 PDE4D PHF21B PIM3 PLCE1 PLCL1 PLEKHF2 POC1B PPM1E PPM1L PPP4R3A PTCHD1 PTER PTPN13 PTPN21 PTPN3 PTPRG QKI RALGPS1 RAP1B RBFOX1 RECK RGL1 RIC1 RIMS1 RNF146 RNF180 RTF1 SATB2 SCN5A SEMA6A SESN1 SHANK2 SLC30A4 SLC6A1 SLIT2 SLITRK1 SOBP SOX5 SPAG9 SPATA22 SRP68 STAG2 STX2 SYT1 TGIF1 THRB TJP2 TLN2 TLR5 TMEM164 TMTC4 TNRC6B TSC1 TSHZ3 UBP1 USP25 USP38 VASH2 VAT1L VGLL3 WAC XPO6 ZBTB5 ZEB1 ZMYND11 ZMYND8 ZNF236 ZNF704

Column: pone.0319153.s011.xlsx-targets_of_all_down-reg_miRNA-Gene_Symbol
Genes (1365): ABCC9 ABCG8 ABHD13 ABHD2 ABI1 ABL2 ABLIM2 ABTB1 ABTB3 ACAP3 ACAT1 ACOT9 ACP3 ACTR1A ACTR3B ACVR2A ADA2 ADAM22 ADAMTS1 ADAMTS18 ADAMTS19 ADAMTS5 ADAP2 ADCY1 ADCY7 ADCYAP1 ADGRA2 ADGRF5 ADGRL2 ADORA1 ADRA2C AFDN AFF1 AFG2A AFTPH AGAP1 AGGF1 AGMO AGPAT3 AGPAT4 AGPS AGXT2 AHCYL1 AHI1 AHR AHRR AK5 AKAP1 AKAP12 AKT3 ALCAM ALDH1A3 ALDH5A1 ALDH7A1 AMER2 AMPD3 ANAPC10 ANAPC13 ANGPT1 ANKK1 ANKRD13A ANKRD16 ANKRD26 ANKRD29 ANKRD34B ANKRD46 ANKS1B ANO1 ANO4 ANP32B ANP32E APBB2 APC APH1A APH1B APIP AQP11 ARF1 ARFIP1 ARHGAP10 ARHGAP11A ARHGAP12 ARHGAP32 ARHGAP40 ARHGAP42 ARHGAP6 ARHGEF4 ARHGEF6 ARHGEF9 ARID2 ARK2C ARL14EP ARL2BP ARPC5 ARRDC3 ASB1 ASIC4 ASNS ASTL ASTN1 ASXL3 ATG14 ATG7 ATP2B1 ATP2B4 ATP4B ATP6V1A ATP6V1C1 ATP8A1 B3GALT2 B3GLCT B4GALT5 BABAM2 BACE1 BACH1 BACH2 BAK1 BARD1 BAZ2B BBOX1 BBX BCL11A BCL11B BCL7A BCL9L BCLAF3 BCO1 BCORL1 BDNF BEND4 BICD1 BICD2 BIN1 BMAL1 BMP6 BMPER BMPR2 BNIP3L BRAF BTAF1 BTBD10 BTBD8 BTC BTN3A3 C10orf143 C1QTNF3 C1S C2CD2 C3orf70 C8B CA2 CA5B CABLES1 CACNA1D CACNB2 CACNG5 CADM1 CADM2 CADM3 CADPS CALB1 CALN1 CAMK1D CAMK1G CAND2 CANX CAP2 CAPN10 CAPN14 CAPN5 CAPRIN1 CAPZA2 CASZ1 CCDC127 CCDC149 CCDC171 CCDC28A CCDC3 CCDC77 CCN2 CCSAP CCSER1 CD109 CD247 CD7 CD99 CDC42EP3 CDC42SE2 CDH4 CDH8 CDK15 CDK17 CDK6 CDKL5 CDR2L CDS2 CDYL2 CEP135 CEP170 CEP20 CEP44 CEP85L CEP97 CERS5 CFAP58 CHADL CHAF1B CHCHD4 CHCHD7 CHIC1 CHL1 CIAO2A CLCA2 CLCN1 CLIC4 CLNK CLOCK CLSTN1 CLTRN CLVS2 CNGA3 CNOT6 CNOT8 CNTN5 COL22A1 COL26A1 COL4A3 COL4A5 COL5A1 COL5A2 COL6A1 COL6A3 COL8A2 COMMD10 COQ2 CORIN CORO2A CPEB2 CPED1 CPLX1 CPLX2 CPNE3 CPSF6 CPT1A CREB1 CREB5 CREBBP CRHBP CRKL CRYBG1 CSE1L CSMD1 CSNK1A1L CSNK1D CSNK1E CUL4B CUX1 CWF19L2 CXCL12 CYB5R3 CYP19A1 CYP1A2 DAAM2 DAB2 DAB2IP DACT2 DAGLA DAW1 DAZAP1 DBNDD2 DCAF13 DCLK1 DCN DCP1A DCUN1D4 DCX DDX3X DEFB1 DENND3 DENR DERL3 DESI1 DESI2 DGCR2 DGKI DHTKD1 DIAPH3 DIO2 DISC1 DLAT DLC1 DLG2 DLG5 DMAC2L DMBX1 DNAAF2 DNAJC10 DNAJC16 DNAJC25 DNMT3B DOCK11 DOCK5 DOK6 DPF1 DPH5 DPH7 DPP10 DPY19L3 DRAM1 DRD3 DST DYRK2 E2F1 E4F1 EBF1 EBF2 EBF3 ECM2 EDNRB EEA1 EGFR EGLN3 EIF3A EIF4E ELFN1 ELL ELOVL5 ELOVL6 EMC2 EMC6 EML6 ENDOD1 ENOX2 ENSA ENTPD4 EP300 EPB41L3 EPB41L5 EPC1 EPHA5 EPHA7 EPRS1 EPS8L2 ERBIN ERFE ERLIN1 ERLIN2 ERMARD ERMP1 ERN1 ESRP1 ESRP2 EVC2 EVI5 EXOC5 EXPH5 EXTL3 EYA1 F10 F2 F7 FADS2 FAM117B FAM174A FAM184A FAM222B FAM234A FAM3C FAM76B FAM78A FAR2 FAS FBLN1 FBN1 FBXL16 FBXL20 FBXL8 FBXO28 FBXO9 FBXW7 FCHO2 FERMT2 FGB FGD5 FIGN FIGNL1 FKBP1A FLRT2 FN1 FNDC3B FOXF1 FOXK2 FOXN2 FOXN3 FOXO1 FOXO4 FRA10AC1 FRMD7 FRMPD4 FRRS1L FRS2 FRY FRYL FUBP1 FUCA1 FUT9 FYCO1 FZD4 FZD6 G2E3 GAB1 GAB3 GABRA1 GABRA5 GAD1 GALC GALNT1 GAPVD1 GAS2 GAS7 GATA3 GDAP1 GDAP1L1 GDPD4 GEN1 GFPT1 GGNBP2 GID8 GIGYF2 GIN1 GJA3 GLCE GLI2 GLMN GLRB GLRX5 GLUL GLYCTK GMFB GNA12 GNA14 GNAL GNB1 GNB5 GNPNAT1 GOLGA3 GOPC GORASP1 GORASP2 GPAM GPC5 GPC6 GPN1 GPR12 GPR141 GPR17 GPR180 GPR19 GPR34 GPR65 GRAMD2B GRHL2 GRIA4 GRID1 GRID2 GRIK2 GRIN2A GRIN2B GRK5 GSK3A GSKIP GTF2E2 GTF2H1 GTF2H3 GUCY1A1 GUCY1A2 H6PD HAAO HAO1 HAPSTR1 HCFC2 HDAC11 HDAC9 HDX HECTD2 HECW1 HEG1 HHLA2 HIF1A HIF1AN HIPK1 HIPK3 HKDC1 HMBOX1 HMCN1 HMG20A HMGCLL1 HMGCR HMGCS1 HMMR HNF4A HNRNPK HOOK3 HOXB1 HOXB3 HOXD10 HPS5 HS1BP3 HSPA13 HSPB3 HSPD1 HTR7 HVCN1 HYCC2 IBA57 IBTK IDS IFFO2 IFT20 IGDCC3 IGSF10 IKZF1 IKZF2 IL1RAPL1 IL1RAPL2 IL22RA2 IL31RA IL6 IMPA1 INCENP ING2 INHBB INO80 INO80D INPP4A INPP5A INSM1 INSYN2A IPMK IPO9 IPPK IQSEC1 IRX2 ISCA1 ITGA8 ITGB1 ITGB3 ITGB8 ITM2C ITPRIPL2 JADE2 JAG1 JAK2 JAKMIP2 JARID2 JOSD1 KAT6B KATNAL1 KBTBD2 KCMF1 KCNAB3 KCNB1 KCNB2 KCNH1 KCNJ6 KCNK10 KCNK12 KCNK13 KCNK17 KCNK2 KCNK5 KCNMA1 KCNMB2 KCNS3 KCNT2 KCTD15 KCTD21 KCTD4 KDM7A KERA KHDRBS2 KIAA0825 KIAA1143 KIAA1549 KIF11 KIF1C KIF20A KIF3A KIF5B KLF11 KLF12 KLF13 KLF3 KLF4 KLF5 KLF6 KLF7 KLHDC8B KLHL15 KLHL21 KLHL26 KLHL29 KLHL31 KLHL34 KLHL41 KMT2C KMT5B KPNA5 KRIT1 KRT80 KYNU L3MBTL3 LAMB1 LANCL3 LARGE1 LARP4B LATS2 LCOR LDB2 LDHA LDHB LGALSL LGI1 LGR4 LHFPL3 LHFPL4 LHX1 LHX6 LHX9 LIMS1 LINGO2 LIPA LMAN1 LMBRD1 LMLN LMTK2 LMX1B LONRF3 LPCAT2 LPIN1 LPP LRCH1 LRCH2 LRIG1 LRP12 LRP6 LRRC30 LRRC40 LRRC8C LRRFIP1 LRRN1 LRRTM1 LTBP1 LYPD1 LYPD6 LYRM1 MACROH2A1 MAEL MAGI1 MAGI2 MAGT1 MAK MAL MAML1 MAN1A1 MAN1C1 MAN2A1 MANEAL MAP1B MAP1S MAP2 MAP3K15 MAP6 MAPK10 MAPK14 MAPK6 MAPKAP1 MAPKBP1 MAPRE1 MAPRE2 MASP1 MAST2 MBNL1 MBOAT1 MC3R MCAT MCEE MCF2L MCF2L2 MDM4 MED13 MEF2A MEF2C MEGF11 MEGF9 MEP1A MEX3B MFAP3 MGARP MGAT2 MGLL MICAL2 MICU2 MIEN1 MILR1 MLF1 MMP11 MNT MOB4 MORN3 MOSPD1 MPC1 MPHOSPH6 MPPED1 MPZL1 MRPS33 MTERF2 MTMR12 MTMR2 MTMR7 MTSS1 MXRA5 MYBL1 MYBPC3 MYCBP2 MYD88 MYEF2 MYH10 MYO16 MYO1C MYO3B MYOCD MYPN MYT1 MYT1L MYZAP NAA15 NAA16 NAA50 NAALAD2 NAALADL2 NAB1 NABP1 NADK NAIF1 NALF1 NAMPT NAP1L1 NBEA NBEAL1 NCAM1 NCAM2 NCOA2 NCOA6 NCOR2 NDST3 NDUFAF4 NDUFB9 NEDD1 NEO1 NETO1 NEURL1 NEUROD4 NF1 NFASC NFATC1 NFATC3 NFIL3 NFX1 NHS NHSL1 NIBAN1 NIN NKIRAS1 NKX2-2 NME5 NME7 NMNAT3 NMT2 NOVA1 NOX4 NPAS3 NPHP3 NPNT NPTN NPY1R NR1D2 NR2C2 NR3C2 NR4A3 NR5A2 NR6A1 NRG3 NRK NRXN1 NRXN3 NSF NT5C2 NTNG1 NTPCR NUCB2 NUDCD2 NUDT4 NUFIP2 NUP153 NXPE3 ODF2 ONECUT2 OPN5 OSBPL2 OSMR OTOP3 OTUD4 OTUD7A P2RY2 PAG1 PAIP1 PAK3 PALS1 PANK1 PARN PAXBP1 PCBP3 PCDH17 PCDH19 PCLO PCMT1 PCNX1 PCOLCE2 PCYT1B PDCD1LG2 PDE1A PDE3A PDE3B PDE4D PDE5A PDE7B PDE8A PDE8B PDGFRA PDLIM1 PDP1 PDZD11 PDZD8 PDZRN4 PECR PEDS1 PELI2 PEX3 PFKFB2 PFKFB3 PGAP1 PGBD5 PGGT1B PGP PGPEP1L PGS1 PHLDB2 PHRF1 PHTF2 PI4KA PIANP PIDD1 PIGA PIGK PIGL PIGT PIK3C2G PIKFYVE PIP5K1B PITPNC1 PITPNM2 PIWIL1 PLCD4 PLCL1 PLCL2 PLEKHG7 PLEKHH1 PLK2 PLP1 PLPPR2 PLS3 PLXNA2 PNPLA3 PODN POMGNT2 POPDC3 POU2F1 POU3F2 PPARA PPM1A PPM1E PPM1G PPM1L PPP1CB PPP1CC PPP1R3C PPP2R2C PPP2R5C PPP2R5E PPP4R2 PPP6R3 PPTC7 PRDM16 PRIMPOL PRKAA2 PRKAG2 PRKD3 PRLR PRP4K PRPF38B PRPS2 PRR16 PRTG PSEN2 PSTPIP1 PTCHD1 PTCHD4 PTDSS2 PTGFRN PTN PTPRS PTPRT PUM1 PURG PVALB PXDN PXMP4 PXN QSOX2 RAB22A RAB23 RAB38 RAB3A RAB8A RABL3 RAD54B RALGPS1 RAP2A RAPGEF2 RARS2 RASA2 RASGRP3 RASSF8 RBBP5 RBFOX1 RBM12 RBM24 RBMS3 RC3H2 RCN1 RCOR1 RD3L RECQL5 REEP5 RERE RETREG3 RFC1 RFFL RFK RFX2 RFX7 RGL1 RGS7BP RHOB RIMS1 RIMS2 RIPK3 RIPOR2 RIPPLY3 RIT2 RMDN2 RNF151 RNF157 RNF185 RNF208 ROBO1 ROCK1 ROCK2 ROR1 RORA RP9 RPA4 RPL15 RPN2 RPRD1A RPS24 RPS6KA5 RPS6KB1 RRAD RRAGC RRBP1 RRN3 RRP1B RSBN1L RSPH14 SACK1D SAMD12 SAR1B SATB1 SBK3 SCAI SCG3 SCHIP1 SCIN SCML2 SCN2A SCN3A SCN8A SDC1 SDC2 SDCBP SDK1 SEC14L1 SEC14L5 SEC16A SEC22C SEC24B SEC24C SEC62 SEM1 SEMA3A SERINC3 SERPINB5 SERPIND1 SERTAD2 SESTD1 SETBP1 SETD7 SETDB2 SETX SEZ6L SFRP2 SFT2D2 SFTPA1 SGCD SGMS2 SGO1 SGPL1 SH2D7 SH3BGRL2 SH3GL3 SH3PXD2A SH3RF1 SH3TC1 SHISA6 SHOC2 SHROOM2 SIK1 SIK2 SIPA1L2 SIRT1 SKI SKIL SKP1 SKP2 SLC16A1 SLC16A7 SLC17A6 SLC17A9 SLC18B1 SLC1A2 SLC22A16 SLC22A23 SLC24A2 SLC24A3 SLC24A4 SLC25A13 SLC25A16 SLC25A26 SLC25A37 SLC30A4 SLC35E1 SLC35G1 SLC37A4 SLC38A1 SLC38A2 SLC38A9 SLC39A10 SLC39A13 SLC44A5 SLC4A10 SLC4A8 SLC5A7 SLC6A14 SLC6A15 SLC6A17 SLC6A4 SLC8A1 SLC9B2 SLCO5A1 SLITRK2 SLITRK4 SLITRK6 SLTM SMAP1 SMARCD3 SMC2 SMCO4 SMIM19 SNAP25 SNAP91 SNRNP200 SNTB2 SNX16 SNX2 SNX29 SNX9 SOBP SOCS6 SORBS1 SOS1 SOS2 SOWAHC SP3 SPAG9 SPG21 SPICE1 SPOCK3 SPPL2A SPRTN SPTB SPTLC1 SRD5A1 SRGAP2 SRP68 SRPK2 SRRM1 SRRM4 SRSF2 SS18 SSBP2 SSH1 SSPN SSTR4 ST13 ST3GAL1 ST8SIA5 STAG2 STARD5 STAT1 STAT4 STBD1 STK24 STK38 STMN4 STOM STOX2 STRBP STXBP6 SUB1 SULF1 SULT4A1 SUPT20H SUZ12 SV2B SWT1 SYAP1 SYNE3 SYNGR3 SYNPO2L SYNRG SYPL1 SYT1 SYT2 SYTL5 TAB3 TAF4 TASOR2 TBC1D14 TBC1D22B TBC1D24 TBC1D30 TBC1D4 TBP TBX6 TBXT TCF12 TCF7L2 TCHH TCHP TDP2 TEC TENM1 TENM2 TET2 TFAP2C TFDP1 TGFBI TGFBR3 THAP12 THBS4 THSD7A TIAM1 TIPE1 TJP2 TLR5 TM7SF3 TMBIM4 TMED1 TMED2 TMEM106C TMEM120B TMEM129 TMEM161B TMEM163 TMEM165 TMEM168 TMEM17 TMEM186 TMEM245 TMEM252 TMEM255A TMEM267 TMEM273 TMEM33 TMOD1 TMPO TMPRSS15 TMPRSS2 TMSB4X TNFAIP8 TNPO1 TNRC6B TNRC6C TNS3 TOLLIP TOM1L2 TOX3 TP63 TPK1 TPPP TPRN TRABD TRAF3 TRAM1 TRIB2 TRIM13 TRIM67 TRIO TRMT1L TRMT5 TRPC6 TRPC7 TRPM1 TRPM6 TRPV5 TSG101 TSPAN12 TSPAN13 TSPO TSTD2 TTC7A TTPA TUT7 TXLNG UBB UBE2D1 UBE2D2 UBE2I UBE2R2 UBE2V2 UBE2Z UBFD1 UBLCP1 UBOX5 UBR1 UBR7 UBXN7 UFSP2 UHRF1 ULK4 UMODL1 UROD USP12 USP15 USP24 USP3 USP31 USP33 USP34 USP46 USP6NL VANGL1 VAV3 VCF1 VEGFC VEPH1 VGLL4 VIPR1 VLDLR VPS13A VPS41 VSX1 WAPL WASHC3 WASHC4 WDR11 WDR26 WDR33 WDR37 WDR48 WDR81 WDR89 WNT5A WNT9A WRN WSCD2 WWC3 XG XKR4 XKR6 XKR9 XPO6 XRN1 XYLB YLPM1 YOD1 YWHAG ZBTB1 ZBTB20 ZBTB21 ZBTB34 ZBTB35 ZBTB41 ZBTB43 ZBTB44 ZBTB46 ZCCHC14 ZCCHC2 ZCCHC24 ZDHHC15 ZDHHC2 ZDHHC23 ZDHHC6 ZEB1 ZER1 ZFAND1 ZFAT ZFHX3 ZFP36L1 ZMAT4 ZMIZ1 ZMYM2 ZMYND11 ZNF106 ZNF143 ZNF280D ZNF292 ZNF367 ZNF385B ZNF385C ZNF518A ZNF518B ZNF608 ZNF652 ZNF654 ZNF704 ZNF706 ZNF800 ZNHIT3 ZNRF3 ZRANB2 ZSWIM1 ZSWIM6

Column: pone.0319153.s011.xlsx-DMV1639_4_dpi_down-reg_miRNA-Gene_Symbol
Genes (5): KLHL29 SKP1 TFAP2C TIAM1 TRIM13

Column: pone.0319153.s011.xlsx-DMV1639_4_dpi_up-reg_miRNA-Gene_Symbol
Genes (134): ABHD17B ACVR2A ADAMTS9 AFF2 AGO3 AKAP12 ANAPC10 ANKS1B AP3D1 APAF1 ARHGAP42 ARRDC3 ATAD2B ATP8B1 ATXN1 BDNF BEND4 BMPR2 BNC1 BTAF1 CAB39 CAPRIN1 CCR2 CDKL5 CDKN1B CEP162 CHAF1A CHEK2 CLVS2 COL18A1 CREM DCUN1D3 DENND5B E2F5 EIF2AK3 EIF4E EIF5A ELL2 FBXO8 FBXW7 FGA FRY GABRA1 GID4 GLCCI1 GNPDA2 GUCY1A2 HECTD2 HSP90B1 IP6K2 ITK JOSD1 KCNQ3 KDM1B KLF7 KLHDC10 KLHL15 KNTC1 KRIT1 KTN1 LHX9 LIMA1 LMO2 LRATD1 LZTFL1 MAN1A2 MBTD1 MCTP1 MLLT10 MMD MON2 MSANTD2 MYLIP NCOA7 NEXMIF NF1 NSD2 PCGF5 PDIK1L PITPNM2 PLPP3 PLPPR4 PPP6R2 PRDM1 PTBP1 PTPN3 PTPRG PXK RALGAPA1 RERG RFX7 RIMS3 RRAS2 RREB1 SAMD8 SEPTIN7 SESN3 SGCZ SH3BGRL3 SHISA6 SKI SLC44A1 SLC4A10 SMIM10L1 SMURF2 SNAI2 SNAPC5 SNX2 SNX3 SNX4 SNX5 STK26 TANK TCF12 TFDP1 TGFBI TMCC1 TOX TPPP TRAF3 TRH TTBK2 UBE2W USP33 UTRN VGLL4 VPS26A WWP1 YWHAB ZMYND8 ZNF236 ZNF652 ZNRF2 ZPBP

Column: pone.0319153.s011.xlsx-DMV1639_11_dpi_down-reg_miRNA-Gene_Symbol
Genes (41): ADAMTS5 ADRA2C AGPS CAPZA2 CPSF6 EDNRB ELL FAM117B FBN1 FUT9 GALC GTF2H3 GUCY1A1 HAPSTR1 IL6 KCNMB2 KIF3A MAGT1 MAP2 MCEE MXRA5 NFIL3 PAXBP1 PRKAG2 RFK ROR1 SCHIP1 SCN3A SCN8A SEC24C SH3BGRL2 SIK1 SNAP25 SPICE1 STRBP THSD7A TXLNG UBE2D1 USP24 ZER1 ZNF704

Column: pone.0319153.s011.xlsx-DMV1639_11_dpi_up-reg_miRNA-Gene_Symbol
Genes (54): ABHD17B ADAMTS9 AKR1E2 ANKS1B APAF1 ARRDC3 ATXN1 CDKN1B CEP162 CHAF1A CHEK2 CLVS2 COL18A1 DAW1 DCUN1D3 EIF5A FRY GABRA1 GID4 GLIS3 HECTD2 ITK KDM1B KLF7 KLHDC10 LHX9 LZTFL1 MBTD1 MYLIP NEXMIF PCGF5 PITPNM2 PPP4R3A PPP6R2 PRDM1 PTBP1 RALGAPA1 RFX7 RIMS3 RREB1 SEPTIN7 SESN3 SHISA6 SLC44A1 SNAPC5 SNX3 STK26 TANK TCF12 TFDP1 TOX TRAF3 TTBK2 ZNF652

Column: pone.0319153.s011.xlsx-Mass41_4_dpi_down-reg_miRNA-Gene_Symbol
Genes (35): ACTR3B ADRA2C ANO1 BACH1 BMAL1 C2CD2 CCSAP COL5A1 CPLX1 CPSF6 DDX3X EBF1 ELOVL6 ENTPD4 FOXN3 FOXO1 G2E3 GPR180 KDM7A MAGT1 MAN1C1 MXRA5 NDUFB9 NR3C2 SIK1 SLC30A4 SNAP25 SNX16 SPICE1 ST13 ST8SIA5 SYT2 TNPO1 TSPAN12 UHRF1

Column: pone.0319153.s011.xlsx-Mass41_4_dpi_up-reg_miRNA-Gene_Symbol
Genes (235): ABCB9 ABCC8 ABHD17B ABHD2 ACER2 ACSL4 ACVR2A ADAMTS9 AGO3 AHRR AKAP12 AKTIP ANKRD13A ANKRD29 ANKRD52 ANKS1B AP1S2 APAF1 ARHGAP12 ARID4B ARPC1A ARRDC3 ATE1 ATG14 ATG16L1 ATXN1 ATXN1L BCL11B BEND3 BLOC1S4 BMPR2 BPIFB3 BROX CARD19 CCNG1 CD274 CDC73 CDKN1B CEP162 CEP97 CFL2 CHAF1A CHD9 CHEK2 CHRM2 CHSY3 CLOCK CLVS2 CMTM7 CNNM2 COL18A1 COL4A3 CREG2 DCUN1D3 DENND5B DNAJC28 DNAL1 DSE EGLN3 EHD4 EIF4E3 EIF5A EMB EPHA4 EZH1 F2 FAM13C FANCC FANCM FBN1 FBXL5 FBXO48 FBXO8 FBXW7 FCHO2 FGA FGD4 FGD5 FOXP3 FRY GABRA1 GAS7 GDNF GID4 GLI3 GPC6 GPR137C GPRIN2 HAS2 HCFC2 HDLBP HECTD2 HS3ST5 HSP90B1 IGF2BP3 IL1RAPL1 ITK ITPRIPL2 KAT2B KBTBD2 KCNB1 KCNJ1 KCNJ9 KCNK5 KDM1B KIF13A KLF7 KLHDC10 KNTC1 KPNA5 KRIT1 L3MBTL3 LDLRAP1 LHX9 LIMA1 LMO2 LNPK LPGAT1 LSM11 LZTFL1 MAP3K2 MAP3K3 MAP7D2 MBTD1 MBTPS1 MCF2 MCF2L MDGA1 MED12L MIMS1 MYLIP MYO1C MYT1L NABP1 NBEAL1 NEDD4L NEXMIF NF1 NFATC3 NOVA1 ONECUT1 ONECUT2 PAPOLA PCGF5 PDCD1LG2 PDE3B PEX5L PHC3 PIP4K2B PITPNM2 PLCXD1 PLEKHA3 PLEKHO2 POLR3G POU2F1 PPARD PPP1R21 PPP6R2 PRDM1 PRDM6 PRR16 PRTG PTBP1 PTHLH PXDN RAB11FIP4 RAB22A RALB RALGAPA1 RASA2 RASGRF2 RASL11B RBMS3 RCAN3 RFX7 RIMS3 RNF128 RORA RPS6KA5 RRAS2 RREB1 SAMD11 SBNO2 SEPTIN7 SERTAD2 SESN3 SH3GLB1 SHANK2 SHISA6 SKI SLC24A2 SLC38A2 SLC44A1 SNAPC5 SNCA SNX3 SNX7 SNX8 SOS1 SPOPL SSH1 STAM STIL STK17B STK26 STK38 STRBP TANK TBC1D9 TCF12 TECR TES TFDP1 TGFBI TGFBR2 TIAM1 TLNRD1 TOX TRAF3 TSG101 TSHZ3 TTBK2 UBE2W UBE3C UNKL USP46 VAV3 VLDLR WWP1 XKR6 ZBTB41 ZFYVE1 ZFYVE9 ZNF395 ZNF652
